Paper: PMC11310057
Source: Rummagene, which extracts columns of genes from supplementary tables. Genes are given as human symbols even where the study used another organism, and not in the table's order.

Column: fphar-15-1403943.nxml-TABLE_1-Target; Table1.XLSX-Table_S4-Table_S4_Sensitivity_analysis_results_of_significant_baicalin_targets_for_T2D_in_the_validation_cohort; Table1.XLSX-Table_S5-Table_S5_Colocalization_results_of_cis-eQTLs_for_8_baicalin_target_with_T2D_trait
Genes (8): ANPEP, BECN1, HNF1A, PGF, RXRA, SREBF1, ST6GAL1, USP7

Column: Table1.XLSX-Table_S1-Table_S1_Effect_estimates_of_potential_targets_regarding_baicalin_for_T2D_in_the_discovery_cohort
Genes (497): ABCB1, ABCC1, ABCC2, ABCG2, ABO, ACE, ADAM10, ADAM17, ADAM9, ADCY10, ADH5, ADK, ADORA1, ADORA2A, ADORA2B, ADORA3, ADRA2A, ADRB1, ADRB2, AHR, AKR1B1, AKR1C1, AKR1C2, AKR1C3, AKT1, AKT2, ALDH1B1, ALDH2, ALOX12, ALOX5, ALPL, AMD1, ANG, ANGPT1, ANPEP, ANXA5, APEX1, APH1A, APH1B, APOA2, APP, APRT, ARF1, ARHGAP1, ARSA, ASNS, ATG4B, ATIC, ATM, ATOX1, ATP5F1A, AURKA, B3GAT1, BACE1, BAG1, BAX, BCAT2, BCL2, BCL2L1, BECN1, BIRC7, BRD1, BST1, C5AR1, C8G, CA13, CA14, CA2, CA4, CA6, CADM1, CALCRL, CALM1, CAMK2G, CAMKK2, CAPN1, CASP1, CASP10, CASP2, CASP3, CASP6, CASP7, CASP8, CASP9, CAT, CBR1, CBS, CCL5, CCNA2, CCND1, CCNT1, CCR2, CCR4, CCR5, CD1A, CD38, CDA, CDK2, CDK4, CDK5R1, CDK6, CDKN2A, CEBPB, CES1, CFD, CGN, CHEK1, CHIT1, CHKA, CHUK, CLC, CLK4, CLU, CNRIP1, COASY, COMT, CRAT, CREB1, CSNK1G2, CSNK2A1, CSNK2A2, CTNNA1, CTSB, CTSD, CTSG, CTSK, CTSS, CXCR1, CXCR2, CYP1B1, CYP2E1, CYP2S1, DAPK1, DEPP1, DHFR, DHFR2, DHODH, DNM1, DNMT1, DNMT3B, DOT1L, DPP4, DPP8, DPP9, DRD4, DTYMK, DUSP3, DUSP6, EEA1, EED, EGF, EGLN1, EHMT1, EIF2AK2, EIF3F, EIF4E, ELANE, EPHB4, EPHX1, EPHX2, ERAP1, ERAP2, ERBB2, ERN1, ESR2, F10, F13A1, F2R, F7, FABP3, FABP5, FADS1, FADS2, FAS, FASLG, FASN, FCAR, FDFT1, FDPS, FFAR2, FFAR4, FGF2, FGFR1, FGFR2, FIS1, FKBP1A, FKBP1B, FN1, FNTA, FNTB, FPGS, FPR2, FYN, GAA, GALE, GALK1, GART, GATM, GBA2, GCK, GGPS1, GLO1, GLRX, GLS, GNPDA1, GOT1, GPI, GPR35, GPR55, GPR84, GRB2, GRINA, GRK5, GRK6, GRM2, GSK3B, GSR, GSTM2, GUSB, GYS1, HADH, HAGH, HCK, HDAC1, HES1, HEXB, HEY1, HIBCH, HIF1A, HINT1, HK1, HK2, HKDC1, HMGCR, HMOX1, HNF1A, HPGD, HPGDS, HPN, HRH1, HSD17B1, HSP90AA1, HSPA8, HSPB1, HTR3A, HTR6, ICAM1, ICAM2, ICMT, IDH1, IDH2, IDO1, IFNG, IGF1R, IKBKB, IL6, IMPA1, IMPDH1, ISG20, ITGA4, ITK, JAK1, JAK2, JAK3, KAT6A, KCNA3, KDM1A, KDM1B, KDM4B, KDM4C, KDM5A, KDM6B, KEAP1, KIF11, KIF5B, KISS1R, KLF5, KLKB1, KRAS, LAP3, LDHA, LDHB, LGALS2, LGALS3, LIMK2, LSS, LTA4H, LYZ, MAG, MALT1, MAN1B1, MAP2K2, MAPK1, MAPK14, MAPK3, MAPK8, MAPKAPK2, MCL1, MDM2, MDM4, ME2, METAP1, METAP2, METTL3, MGAM, MGLL, MIF, MKNK1, MKNK2, MMP1, MMP14, MMP9, MPO, MTAP, MTHFD1, MTRR, MYC, MYD88, NAALAD2, NCOA1, NCOA2, NFE2, NFE2L2, NFKB1, NFKBIA, NLRP3, NMNAT1, NMNAT3, NOD2, NOS3, NOTCH1, NPC1, NQO1, NQO2, NR1H3, NR1I2, NR3C1, NR3C2, NR4A2, NRF1, NT5E, NTSR1, NUDT9, ODC1, P2RX4, P2RY1, P2RY11, P2RY2, P2RY6, PADI4, PAK6, PAPSS1, PARP1, PARP2, PCMT1, PCNA, PDE2A, PDE4A, PDE5A, PDE7A, PDE8B, PDE9A, PDGFB, PDHB, PDK2, PGF, PIK3CA, PIK3CD, PIK3CG, PIK3R1, PIM1, PIN1, PLAT, PLAU, PLAUR, PLEKHA4, PLK1, PML, PNP, PNPO, POLB, POLD1, POLG, POR, PPARA, PPARG, PPIA, PRCP, PREP, PRKCA, PRKCB, PRMT3, PRMT5, PROS1, PRSS1, PSMB1, PTGS2, PTK2, PTK2B, PTK6, PTPN1, PTPN11, PTPN2, PTPN22, PTPN7, PTPRS, PYGL, QPCT, QPCTL, RAB11A, RAB5A, RAC2, RAF1, RELA, RHEB, RNASE3, RPS6KA1, RUVBL2, RXRA, S1PR2, SCD, SCN3A, SCNN1A, SELP, SERPINA1, SERPINE1, SF3B3, SHMT1, SIGMAR1, SIRT1, SIRT2, SLC1A3, SLC2A1, SLC3A1, SLC3A2, SLC5A2, SLC9A1, SMAD3, SNRPA, SOAT2, SOD1, SOD2, SORD, SPHK2, SQLE, SRC, SREBF1, ST14, ST6GAL1, STAT1, STAT3, STK17B, SYK, TACR2, TCF3, TDP1, TDP2, TEK, TFAM, TFPI, TGFBR2, TGM2, TGM3, THRA, TLR2, TLR4, TMPRSS6, TNF, TNK2, TNKS, TNKS2, TNNC1, TOP1MT, TP53, TPH1, TPI1, TPSAB1, TRAP1, TRDMT1, TREM1, TRIM24, TRPV1, TYMP, TYMS, UCK2, UMPS, USP7, VCAM1, VCP, VDR, VEGFA, VIM, WDR5, YARS1, YES1, ZAP70, ZHX2

Column: Table1.XLSX-Table_S2-Table_S2_Sensitivity_analysis_results_of_Mendelian_randomization_for_T2D_in_the_discovery_cohort
Genes (35): AKT2, AMD1, ANPEP, BECN1, CA4, CASP1, CD38, CDA, CFD, CLC, DHFR2, DHODH, F10, FGF2, FKBP1B, FPGS, HES1, HNF1A, HSD17B1, KDM5A, MPO, MYC, NCOA1, NFKB1, NOS3, ODC1, P2RX4, PGF, PRMT3, RELA, RXRA, SREBF1, ST6GAL1, UCK2, USP7

Column: Table1.XLSX-Table_S3-Table_S3_Effect_estimates_of_potential_targets_regarding_baicalin_for_T2D_in_the_validation_cohort
Genes (31): AKT2, AMD1, ANPEP, BECN1, CA4, CASP1, CD38, CDA, CLC, DHFR2, F10, FGF2, FKBP1B, FPGS, HES1, HNF1A, KDM5A, MPO, MYC, NCOA1, NFKB1, NOS3, P2RX4, PGF, PRMT3, RELA, RXRA, SREBF1, ST6GAL1, UCK2, USP7
